Paper: PMC4265891
Gene lists read by software from the paper's tables and supplementary files (Rummagene). Names were converted to human gene symbols, whatever the organism studied; row order is not kept.

Column: s13613-014-0020-1.pdf-8-Cytokine_pg_mL; s13613-014-0020-1.nxml--Cytokine_pg_mL_median_IQ
Caption: There was no difference in admission cytokine concentrations between the four studied groups (Table **2**)  Cytokine levels in each patient groupΔMPV24h ≤ 0IL1βIL6IL8IL10TNFαIFNαEGFVEGF
Genes (5): IL6 IL10 CXCL8 VEGFA EGF
